Paper: PMC12539055
Source: Rummagene, which extracts columns of genes from supplementary tables. Genes are given as human symbols even where the study used another organism, and not in the table's order.

Column: 12915_2025_Article_2420.nxml-Table_1-Gene
Genes (6): PAX5, PRDM1, IRF4, BACH2, XBP1, BCL6

Column: 12915_2025_2420_MOESM6_ESM.xlsx-Ig_Diversity-Chain_type
Genes (5): TRA, TRB, IGL, IGK, IGH
